Paper: PMC11182854
Gene lists read by software from the paper's tables and supplementary files (Rummagene). Names were converted to human gene symbols, whatever the organism studied; row order is not kept.

Column: 11356_2024_33624_MOESM1_ESM.docx-10-Atom_3
Genes (5): KRT18, KRT16, PSMD1, KRT19, RPS16
